Source: Rummagene, which extracts columns of genes from supplementary tables. Genes are given as human symbols even where the study used another organism, and not in the table's order.

Genes (8): TSPAN13 FBXO6 ERAS LGALS3 CACNG1 ECE1 ANPEP KRAS
Column: v1.xml-Table_1-Antigen_annotation

Genes (10): FOLH1 ANPEP KLK2 CACNG1 TSPAN13 KRAS ECE1 FBXO6 ERAS LGALS8
Column: v1.xml-Table_2-Antigens_tested

Paper: PMC4868054
